Paper: PMC5152573
Gene lists read by software from the paper's tables and supplementary files (Rummagene). Names were converted to human gene symbols, whatever the organism studied; row order is not kept.

Column: v1.xml-Table_2-Gene
Genes (10): FANCA, MSH6, CFTR, PALB2, ATM, PMS2, BRCA1, TP53, MSH2, BRCA2

Column: v1.xml-Table_3-Unnamed_0
Genes (15): PMS2, BRCA2, FANCA, ATM, CASR, APC, CPA1, MSH2, MLH1, TP53, MSH6, BRCA1, PALLD, PALB2, CFTR
